Paper: PMC13696294
Source: Rummagene, which extracts columns of genes from supplementary tables. Genes are given as human symbols even where the study used another organism, and not in the table's order.

Column: v1.xml-Table_1-Gene
Genes (11): OLR1, PREX1, ARRB2, MAFB, PDE4B, GAPDH, RNF13, GRINA, PLEKHO2, PHLDA1, RGS1

Column: Table1.csv--Gene; Table2.csv--gene; Table3.csv--GeneSymbol
Genes (10): PREX1, ARRB2, OLR1, PHLDA1, RGS1, PLEKHO2, RNF13, GRINA, MAFB, PDE4B
